Paper: PMC10824926
Gene lists read by software from the paper's tables and supplementary files (Rummagene). Names were converted to human gene symbols, whatever the organism studied; row order is not kept.

Column: fgene-15-1271404.nxml-TABLE_1-miR-153_targets
Genes (5): USF1, PSEN1, SORL1, APP, PICALM
